Source: Rummagene, which extracts columns of genes from supplementary tables. Genes are given as human symbols even where the study used another organism, and not in the table's order.

Genes (15): KLHL41 DCN ACTN3 MYOM2 MYBPC1 TNNI2 FLNC HSPA8 PDLIM5 TMOD4 PPARGC1A TNNC2 MYOZ1 DYSF GAPDH
Column: main.nxml--Gene_Name
Caption: 20 VIP ranking were selected as characteristic proteins of beef exudates during wet-aging periods (**Table 2**)  Sixteen characteristic proteins that were screened by ANOVA and PLS-DA, and correlations with meat quality attributesPurge lossGp_dh_N domain-containing proteinPPARGC1AGAPDHFLNCACTN3TNNI2MYOM2MYOZ1TMOD4TNNC2DCNMYBPC1HSPA8PDLIM5DYSFKLHL41

Paper: PMC10039265
